Paper: PMC3305567
Source: Rummagene, which extracts columns of genes from supplementary tables. Genes are given as human symbols even where the study used another organism, and not in the table's order.

Column: 1559-0275-9-2.nxml--Gene_Name
Caption: with the advantage of having a linear dynamic range of several orders of magnitude [**2**]  List of candidate biomarker proteins found at higher abundance in control compared to prostatitis, according to spectral countingCPMDYNC1H1MUC5BRAB27BPHGDHCA2ACO1ANXA6CACNA2D1FAM129ACDC42RHOCHGDRAB2ADCXRLAMP1ALDH9A1CMPK1NOVNAPASOD3LIFRRNPEPFLNBDDAH1KIF5B
Genes (25): ACO1 ALDH9A1 ANXA6 CA2 CACNA2D1 CDC42 CMPK1 CPM DCXR DDAH1 DYNC1H1 FLNB HGD KIF5B LAMP1 LIFR MUC5B NAPA NIBAN1 PHGDH RAB27B RAB2A RHOC RNPEP SOD3

Column: 1559-0275-9-2-S1.XLS-Sheet1-Unnamed_1
Caption: In triplicate analysis of the Prostatitis group we found a total of **1**  Additional File 1Proteins identified in triplicate analysis of Prostatitis seminal plasma samples. This file contains all proteins identified in Prostatitis group seminal plasma along with the number of spectra, number of unique peptides and protein sequence coverage in each replicate  Click here for file
Genes (1570): A1BG A2M A4GALT AARS1 ABCE1 ABHD14B ABHD17C ABO ABRACL ACAT2 ACE ACE2 ACLY ACO1 ACP1 ACP2 ACP3 ACP5 ACP6 ACR ACRBP ACRV1 ACTB ACTBL2 ACTN1 ACTN4 ACTR1A ACTR1B ACTR3 ACY1 ADAM10 ADAM15 ADAM7 ADAM9 ADAMTS1 ADAMTSL1 ADAMTSL2 ADGRF4 ADGRG1 ADGRG2 ADGRG6 ADH5 ADIRF ADK ADPGK ADPRS ADSS2 AFAP1L2 AFDN AFM AGA AGL AGPAT1 AGR2 AGRN AGRP AGT AHCY AHCYL1 AHNAK AHSA1 AHSG AK1 AKAP12 AKAP4 AKR1A1 AKR1B1 AKR7L ALAD ALB ALCAM ALDH16A1 ALDH1A1 ALDH1A3 ALDH7A1 ALDH9A1 ALDOA ALDOC ALOX15B AMBP AMIGO2 ANG ANGPT1 ANGPTL4 ANO7 ANOS1 ANPEP ANTXR2 ANXA1 ANXA11 ANXA2 ANXA3 ANXA4 ANXA5 ANXA6 AOX1 AP1B1 AP1G1 AP2A2 AP2B1 AP3D1 APCS APEH API5 APLP2 APMAP APOA1 APOA2 APOA4 APOD APOE APOH APP APPL2 APRT ARF1 ARF4 ARFGEF2 ARFGEF3 ARFIP1 ARHGDIA ARHGDIB ARL1 ARL3 ARMH3 ARPC1A ARPC2 ARRB1 ARRDC1 ARSA ARSG ART3 ASAH1 ASL ASMTL ASRGL1 ASS1 ATG101 ATG7 ATP5F1B ATP6AP1 ATP6AP2 ATP6V0A1 ATP6V1A ATP6V1B2 ATP6V1F ATP6V1G1 ATP6V1H ATP8A1 ATRN ATXN10 AZGP1 AZU1 B2M B3GALNT1 B3GAT3 B3GNT3 B3GNT9 B4GALT1 B4GALT3 B4GALT4 BABAM1 BAG5 BAIAP2 BANF1 BASP1 BCAM BCAN BCAS1 BDH2 BGN BKGD BLMH BLVRA BMP2K BMP8B BPIFB1 BPIFB2 BRCC3 BROX BSG BSPH1 BSPRY BTD BZW1 C16orf89 C17orf75 C1R C1RL C1orf56 C3 C4A C6 C7 C8A C9 CA2 CA4 CA6 CAB39 CAB39L CACNA2D1 CAD CADM1 CADM4 CADPS2 CALR CALU CAMK2D CAMP CAND1 CANT1 CANX CAP1 CAPG CAPN1 CAPN2 CAPN5 CAPNS1 CAPZA1 CAPZA2 CAPZB CARMIL1 CARS1 CASK CASP14 CASP3 CAST CBR1 CCN1 CCN5 CCT2 CCT3 CCT4 CCT5 CCT6A CCT6B CCT7 CCT8 CD109 CD14 CD177 CD36 CD38 CD44 CD47 CD55 CD59 CD63 CD74 CD81 CD82 CD9 CDAN1 CDC37 CDC42 CDC50A CDH1 CDH2 CEACAM1 CEL CELSR2 CES5A CFAP20 CFB CFH CFHR1 CFI CFL1 CHAD CHGB CHID1 CHMP5 CHMP7 CHODL CHST11 CHST12 CHST14 CIB1 CILP2 CKB CKMT2 CLEC3B CLIC1 CLIC4 CLINT1 CLN5 CLPSL1 CLSTN1 CLSTN3 CLTC CLU CMPK1 CNDP1 CNDP2 CNKSR1 CNNM3 CNP CNTN1 CNTN3 CNTNAP2 COL12A1 COL18A1 COL4A5 COL6A1 COL6A2 COL9A1 COL9A2 COLEC12 COMMD9 COMP COMT COPA COPB1 COPE COPG1 COPS7A COPS8 COPS9 CORO1B COTL1 COX5A COX6B1 CP CPAMD8 CPB1 CPD CPE CPM CPNE1 CPO CPQ CPTP CPVL CPXM2 CPZ CREG1 CRELD1 CRELD2 CRIM1 CRIP2 CRISP1 CRISP2 CRISP3 CRISPLD1 CRISPLD2 CRK CRLF1 CRTAC1 CRTAP CRYL1 CRYM CRYZ CSE1L CSF1 CST1 CST2 CST3 CST4 CST6 CSTB CTBP1 CTBS CTH CTNNA1 CTNNB1 CTSA CTSB CTSC CTSD CTSF CTSH CTSL CTSO CTSS CTSZ CTTN CUL3 CUL4A CUL4B CUL5 CUTA CYB561 CYB5R2 CYB5R3 CYCS CYFIP1 CYRIB DAG1 DARS1 DBI DCD DCTN1 DCTN2 DCXR DDAH1 DDAH2 DDB1 DDR1 DDRGK1 DDT DDX1 DEFB108B DEFB118 DEFB121 DEFB127 DEFB129 DEFB131A DEFB132 DHX9 DIAPH1 DKK3 DLD DNAJA1 DNAJA2 DNAJA4 DNAJB9 DNAJC3 DNASE1 DNASE1L1 DNASE2 DNER DNM1L DNM2 DNPEP DOP1B DPEP1 DPEP3 DPP3 DPP4 DPP7 DPY30 DSC2 DSC3 DSG2 DSP DYNC1H1 DYNC1LI2 DYNLL2 ECE1 ECI1 ECM1 ECPAS EDDM3A EDDM3B EDIL3 EEF1A1 EEF1D EEF1G EEF2 EFCAB14 EFEMP1 EFEMP2 EFNA4 EGFR EHD1 EHD4 EIF1 EIF3A EIF3B EIF3E EIF3F EIF3K EIF3L EIF4A2 EIF4B EIF4G1 EIF4G2 EIF4H EIF5 EIF5A ELANE ELSPBP1 EMILIN3 EML2 ENAH ENDOD1 ENO1 ENPP1 ENPP2 ENPP3 ENPP4 ENPP5 ENTPD2 ENTPD5 EPDR1 EPHA5 EPHX2 EPRS1 EPS8L2 ERAP1 ERG28 ERLEC1 ERO1A ERO1B ERP29 ERP44 ERV3-1 ESD ETF1 EXTL2 EZR F11R F2 FAH FAM209B FAM20B FAM3B FAM3C FAM3D FARSB FASN FAT2 FBLN1 FBLN2 FBP1 FCGBP FCGRT FETUB FGA FGB FGF19 FGG FH FKBP1A FKBP2 FKBP4 FLNB FMOD FN1 FNBP1L FNTA FOLH1 FOLR1 FREM1 FSTL1 FSTL3 FUCA1 FUCA2 FURIN FUT2 FUT3 FUT6 FUT8 FZD1 FZD7 G6PD GAA GABARAP GALC GALK1 GALM GALNS GALNT12 GALNT2 GALNT6 GALNT7 GANAB GAPDH GAPDHS GART GAS1 GAS6 GBA1 GBF1 GC GCLC GCN1 GCNT1 GCNT2 GDF15 GDI1 GDI2 GDPD2 GFPT1 GFRA2 GFUS GGA1 GGCT GGH GGT1 GGT7 GLA GLB1 GLB1L GLG1 GLIPR1L1 GLIPR2 GLO1 GLOD4 GLTP GM2A GMDS GMFB GMPPB GMPR GNA11 GNAS GNB1 GNB2 GNG12 GNMT GNPDA1 GNPDA2 GNPTG GNS GOLM1 GOLPH3 GOT1 GP2 GPC1 GPC3 GPC4 GPD1L GPI GPNMB GPX3 GRHPR GRN GSDMD GSN GSPT1 GSR GSS GSTM2 GSTM3 GSTO1 GSTP1 GSTT1 GSTZ1 GUSB GXYLT1 GYG1 GYS1 H2AC1 H2BC1 H2BC21 H6PD HADH HARS1 HBB HDAC6 HDDC2 HDHD2 HDLBP HEBP1 HEBP2 HEXA HEXB HID1 HINT1 HK1 HLA-C HMGCS1 HNRNPD HNRNPK HNRNPU HP HPCA HPRT1 HPX HRG HSBP1 HSP90AA1 HSP90AB1 HSP90B1 HSPA13 HSPA1L HSPA2 HSPA4 HSPA4L HSPA5 HSPA8 HSPB1 HSPD1 HSPG2 HSPH1 HTATIP2 HTRA1 HUWE1 HYI HYOU1 IAH1 IARS1 IDE IDH1 IDI1 IDS IDUA IFI30 IGF2R IGFALS IGFBP2 IGFBP4 IGFBP5 IGFBP7 IGK IGL IL1R1 IL33R IL6ST IMPA1 INHBB INPP4B IPO4 IPO5 IPO7 IPO9 IQGAP1 IQGAP2 ISOC1 ISYNA1 ITCH ITFG1 ITIH1 ITIH2 ITIH4 ITIH5 ITLN1 ITM2B IZUMO4 JAM3 JCHAIN JMJD7 JUP KARS1 KCNN2 KCNQ1 KCP KDM3B KIAA0319L KIAA1549 KIF5B KIF5C KLC4 KLK11 KLK2 KLK3 KNG1 KPNA1 KPNA4 KPNA6 KPNB1 KRT1 KRT10 KRT16 KRT18 KRT2 KRT5 KRT8 KRT9 LAMA1 LAMA5 LAMB2 LAMC1 LAMP1 LAMP2 LANCL1 LAP3 LBP LCMT1 LCN1 LCN2 LCP1 LDHA LDHB LDHC LDLR LEFTY1 LFNG LGALS3 LGALS3BP LGMN LHPP LIFR LIPA LIPG LIPI LMAN1 LMAN2 LNPEP LPCAT2 LPL LRG1 LRRC37A2 LRRC37B LRRC47 LRRC66 LRRFIP1 LRSAM1 LSAMP LSR LTA4H LTBP1 LTBP2 LTBP3 LTF LUM LY6K LYPD3 LYPD6B LYPLA1 LYPLA2 LYPLAL1 LYZ LYZL2 LYZL4 LYZL6 LZTFL1 MADD MAMDC2 MAN1A1 MAN1B1 MAN2A1 MAN2B1 MAN2B2 MAN2C1 MANBA MANF MANSC1 MAP2K2 MAPK1 MAPRE1 MARCKS MAT1A MAT2A MATN2 MATN3 MATN4 MBTPS1 MCFD2 MCTS1 MDH1 MDH2 MDK MDP1 ME1 MEGF8 MESD METRN MFAP4 MFGE8 MGAM MGAT1 MGAT2 MGAT5 MIA3 MICAL1 MINPP1 MLEC MLPH MME MMEL1 MMP14 MMP15 MMP2 MMP7 MMP9 MMRN2 MMS19 MOGS MPI MPO MPST MROH7 MSLN MSN MST1 MT1G MTAP MTHFD1 MUC5B MUC6 MVB12A MXRA5 MYDGF MYH10 MYH9 MYO1B MYO1C MYO1D MYO5C MYO6 MYOF NAAA NAGA NAGK NAGLU NAGPA NAMPT NANS NAP1L1 NAP1L4 NAPA NAPRT NARS1 NASP NAT1 NAXD NAXE NCAM2 NCSTN NDRG1 NDRG2 NECTIN2 NEDD4L NEDD8 NEO1 NEU1 NHERF1 NHLRC2 NHLRC3 NIBAN1 NIBAN2 NID1 NID2 NIT1 NME2 NME3 NMT2 NOL3 NOTCH2 NOTCH4 NPC2 NPDC1 NPEPPS NPM1 NPNT NPR3 NPTX2 NPY NRAS NRCAM NRP1 NRXN3 NSFL1C NT5C NT5C2 NT5DC1 NTN4 NUBP2 NUCB1 NUCB2 NUDCD3 NUDT2 NUDT21 NUDT9 NUTF2 OAF OLFM4 OPRPN OR51E2 ORC3 ORM1 ORM2 OS9 OSBP2 OSTF1 OTUB1 OTULIN OVCH2 P3H1 P3H4 P4HB PA2G4 PABPC1 PACRG PAEP PAFAH1B1 PAFAH1B2 PAFAH1B3 PAICS PAIP1 PALS1 PAM PARK7 PATE1 PATE2 PATE3 PATE4 PATJ PBXIP1 PCBD1 PCBP1 PCBP2 PCDH1 PCMT1 PCSK1N PCSK5 PCYT2 PDCD6 PDCD6IP PDE12 PDGFA PDGFC PDGFRL PDIA3 PDIA4 PDIA6 PDXK PEA15 PEBP1 PEBP4 PEF1 PEPD PFAS PFKL PFKM PFKP PFN1 PFN2 PGAM2 PGAP6 PGC PGD PGF PGK1 PGK2 PGLS PGLYRP2 PGM1 PGM2 PGM3 PGP PGRMC1 PHGDH PHKB PHPT1 PI15 PI3 PIGR PIK3IP1 PIP PIP4K2C PIR PITHD1 PITPNA PKM PLA1A PLA2G15 PLA2G2A PLA2G3 PLA2G7 PLAA PLAT PLCB3 PLD3 PLG PLIN3 PLOD1 PLOD2 PLOD3 PLPP1 PLS1 PLS3 PLTP PLXNB2 PM20D2 PMM2 PNPO PODXL2 POFUT2 POFUT4 PON2 PON3 POSTN PPA1 PPA2 PPIA PPIB PPIC PPM1A PPM1H PPP1CB PPP1R14B PPP1R7 PPP2CA PPP2R1A PPP2R1B PPP2R2B PPP3CA PPP3R1 PPP5C PPP6C PPP6R3 PPT1 PRCP PRDX1 PRDX2 PRDX4 PRDX5 PRDX6 PRELP PREP PRKACA PRKACB PRKAG1 PRKAR2A PRKAR2B PRKCSH PRMT5 PROM1 PROM2 PROS1 PRPSAP1 PRSS1 PRSS2 PRSS22 PRSS3 PRSS50 PRSS54 PRSS58 PRSS8 PRUNE1 PSAP PSAT1 PSCA PSMA1 PSMA2 PSMA3 PSMA4 PSMA5 PSMA6 PSMA7 PSMB1 PSMB2 PSMB3 PSMB4 PSMB5 PSMB7 PSMC1 PSMC2 PSMC3 PSMC4 PSMC5 PSMC6 PSMD1 PSMD11 PSMD12 PSMD13 PSMD14 PSMD2 PSMD3 PSMD5 PSMD7 PSME1 PSME2 PSME4 PSMF1 PSMG1 PTER PTGDS PTGES3 PTGR1 PTGR2 PTN PTPA PTPN23 PTPRF PTPRG PTPRS PTTG1IP PUDP PURA PXDN PXYLP1 PYCARD PYGB PYGL PYGM QPCT QSOX1 RAB10 RAB11B RAB13 RAB18 RAB1A RAB21 RAB27A RAB27B RAB2A RAB35 RAB3B RAB3D RAB5B RAB7A RAB8A RABGGTA RABL6 RAC2 RAD23A RAD23B RALB RAN RAP1B RAP1GDS1 RARRES1 RARRES2 RARS1 RBP4 RCN1 RCN2 RDX REEP6 REG3G REXO2 RHOA RHOC RMDN3 RNASE1 RNASE12 RNASE13 RNASE4 RNASE6 RNASET2 RNF123 RNH1 RNPEP ROPN1 RPL22 RPL7 RPLP0 RPLP1 RPLP2 RPN2 RPS10 RPS13 RPS2 RPS5 RPS9 RPSA RRBP1 RRM2B RTN4R RTRAF RUVBL1 RUVBL2 S100A11 S100A12 S100A2 S100A6 S100A7 S100A8 S100A9 SBF1 SBSPON SCCPDH SCGB1A1 SCGB1D2 SCGB2A1 SCPEP1 SCRN1 SCRN2 SCUBE2 SDC1 SDCBP SDF2L1 SDF4 SDK2 SEC13 SEC14L2 SEC23A SEC24A SEC24B SEC31A SEL1L SELENBP1 SELENOP SEMA3B SEMA3C SEMA3E SEMA3F SEMA5A SEMA7A SEMG1 SEMG2 SERBP1 SERPINA1 SERPINA3 SERPINA4 SERPINA5 SERPINA6 SERPINA7 SERPINB12 SERPINB4 SERPINB6 SERPINC1 SERPINF1 SERPING1 SERPINI1 SET SEZ6L2 SF3B1 SF3B4 SFN SFRP1 SFRP5 SH3BGRL2 SH3BGRL3 SHBG SHH SHISA5 SHMT1 SHPK SHTN1 SIAE SIDT1 SIL1 SKIC8 SLC15A2 SLC16A1 SLC18A2 SLC1A1 SLC22A11 SLC26A2 SLC26A3 SLC2A14 SLC2A5 SLC36A1 SLC44A1 SLC44A4 SLC52A3 SLC5A1 SLC5A9 SLIT2 SLK SLPI SMARCC1 SMCHD1 SMOC2 SMPD1 SMPDL3A SMPDL3B SMS SND1 SNRNP200 SNRPD1 SOD1 SOD2 SOD3 SORD SORL1 SORT1 SOSTDC1 SPA17 SPACA3 SPAG11B SPAM1 SPARC SPARCL1 SPINK2 SPINT1 SPINT3 SPOCK1 SPOCK3 SPON2 SPR SPRING1 SPTAN1 SPTBN1 SRC SRI SRPRA SSBP1 SSR4 ST13 ST14 ST3GAL1 ST3GAL4 ST6GAL1 STAM STARD10 STAT3 STAT6 STAU1 STC2 STEAP2 STEAP4 STIP1 STK24 STK25 STK39 STOM STX3 STXBP2 SULT2B1 SURF4 SYNCRIP SYPL1 SYT1 SYT7 SYTL1 SYTL3 SYTL4 TAGLN2 TALDO1 TAOK3 TARS1 TBC1D22B TBC1D24 TBC1D4 TBCA TBCD TCN2 TCP1 TCTN3 TERF1 TEX101 TF TFF1 TFPI2 TFRC TGFB1 TGFB3 TGFBI TGFBR3 TGM2 TGM4 TGOLN2 THBS1 THBS2 THBS3 THBS4 THOP1 THSD4 THTPA TIMP1 TIMP2 TIMP3 TINAGL1 TIPRL TKFC TKT TKTL1 TKTL2 TLN1 TLR2 TMBIM1 TMC5 TMED4 TMEFF2 TMEM132A TMEM132D TMEM151A TMPRSS12 TMPRSS2 TMSB10 TMSB4X TNFRSF19 TNFSF10 TNFSF12 TNPO2 TOLLIP TOM1 TOM1L2 TOP2A TOR1A TOR1AIP2 TOR1B TOR2A TOR3A TP53I3 TPD52 TPI1 TPM4 TPP1 TPPP2 TPST2 TPT1 TRMT112 TSG101 TSN TSNAX TSPAN1 TSPAN14 TSPAN6 TSPAN8 TTLL12 TTN TTR TTYH3 TUBA1A TUBA1B TUBA4A TUBB TUBB1 TUBB4B TWF2 TWSG1 TXN TXNDC16 TXNDC17 TXNL1 TXNRD1 TYMP UAP1 UBA1 UBA3 UBA5 UBAC1 UBE2D2 UBE2L3 UBE2N UBE4A UBE4B UBR4 UCHL1 UCHL3 UFM1 UGDH UGGT1 UGGT2 UGP2 UNC13B UNC45A UROD USO1 USP14 USP5 USP7 UXS1 VAC14 VAMP3 VARS1 VASN VASP VAT1 VBP1 VCL VCP VEGFB VIM VLDLR VPS28 VPS35 VPS37B VPS37C VSTM2L VTN VWA1 VWA2 VWF WARS1 WASF2 WASHC4 WDR1 WDR77 WFDC12 WFDC13 WFDC2 WFDC8 WNT5A XPNPEP1 XPO1 XPO7 XRCC5 XRCC6 XYLT1 XYLT2 YARS1 YES1 YWHAB YWHAE YWHAG YWHAH YWHAQ YWHAZ ZDHHC20 ZPBP ZPBP2
